Gene lists read by software from the paper's tables and supplementary files (Rummagene). Names were converted to human gene symbols, whatever the organism studied; row order is not kept.

Genes (23): NR2C2 PYDC1 RAMP2 RBBP8 RBM14 RGS4 SAP30BP SHC1 SIGIRR SLC13A4 SOD1 SRPK2 SSR1 STK38L TARBP1 TAX1BP3 TFAP2B TFAP4 TRAF3 TRERF1 TTN USH1C ZNF24
Column: pone.0123047.s004.xlsx-Table_S3_C5_BP_trt_5_-_trt_0-Unnamed_558
Caption: Romer Biological Process gene set analysis comparing 5 mg/kg morphine (trt5) to control (trt0).(XLSX)  Click here for additional data file

Genes (23): FYRD1 NR2E1 RAD17 RAMP3 RBFOX2 RBPJ RGS5 SART1 SHISA5 SIN3A SLC14A1 SON SSB SST STK4 TARBP2 TFAP2C TFB2M TRAF7 TRIM22 TWIST1 USH1G ZNF254
Column: pone.0123047.s004.xlsx-Table_S3_C5_BP_trt_5_-_trt_0-Unnamed_559
Caption: Romer Biological Process gene set analysis comparing 5 mg/kg morphine (trt5) to control (trt0).(XLSX)  Click here for additional data file

Genes (23): FASTKD4 NR5A1 RAD50 RANBP2 RBM14 RELA RGS9 SCAP SIAH2 SIRT1 SLC14A2 SOST SSH1 SSTR3 STRADA TBX10 TFAP4 TFCP2 TRAIP TRIM27 TWIST2 USH2A ZNF263
Column: pone.0123047.s004.xlsx-Table_S3_C5_BP_trt_5_-_trt_0-Unnamed_560
Caption: Romer Biological Process gene set analysis comparing 5 mg/kg morphine (trt5) to control (trt0).(XLSX)  Click here for additional data file

Genes (23): NRCAM RAD51 RBM3 REEP1 REST RHO SCG2 SIK1 SIRT2 SLC16A1 SPEG SSH2 STAMBP STRADB TBX19 TBX2 TFB2M TFDP1 TRAPPC4 TRIM28 UBB UTRN ZNF274
Column: pone.0123047.s004.xlsx-Table_S3_C5_BP_trt_5_-_trt_0-Unnamed_561
Caption: Romer Biological Process gene set analysis comparing 5 mg/kg morphine (trt5) to control (trt0).(XLSX)  Click here for additional data file

Genes (23): NRDC RAD9A RBM5 RER1 RFX3 RIC8B SCIN SIK2 SIRT4 SLC16A10 SPHK1 ST3GAL6 STIM1 STT3A TBX2 TBX3 TFCP2 TGFB1 TRIAP1 TSC22D3 UBE3A UTS2 ZNF281
Column: pone.0123047.s004.xlsx-Table_S3_C5_BP_trt_5_-_trt_0-Unnamed_562
Caption: Romer Biological Process gene set analysis comparing 5 mg/kg morphine (trt5) to control (trt0).(XLSX)  Click here for additional data file

Genes (23): NRGN RARB RBM6 RERE RGMB ROR1 SECTM1 SIRPG SIRT5 SLC16A2 SPI1 ST8SIA2 STK17A STT3B TBX21 TBX5 TFDP1 TGFB1I1 TRIM28 TSPYL2 UFD1 UTS2R ZNF282
Column: pone.0123047.s004.xlsx-Table_S3_C5_BP_trt_5_-_trt_0-Unnamed_563
Caption: Romer Biological Process gene set analysis comparing 5 mg/kg morphine (trt5) to control (trt0).(XLSX)  Click here for additional data file

Genes (23): NRP1 RASA1 RBMS1 RHAG RIPPLY1 RPS6KA5 SERPINF1 SKIL SLA2 SLC16A3 SPINK5 ST8SIA3 STK17B STUB1 TBX22 TCEAL1 TGFB1 TGIF1 TSPO TSSK4 UGCG VAX2 ZNF345
Column: pone.0123047.s004.xlsx-Table_S3_C5_BP_trt_5_-_trt_0-Unnamed_564
Caption: Romer Biological Process gene set analysis comparing 5 mg/kg morphine (trt5) to control (trt0).(XLSX)  Click here for additional data file

Genes (23): NRP2 RB1 RBMS2 RHCG RNF139 RRAGA SERTAD1 SLA2 SLC16A4 SLC20A1 SPN ST8SIA4 STK3 SUMO1 TBX3 TCF25 TGFB1I1 THRA TSSK6 TWIST1 UNC5C VIPR1 ZNF35
Column: pone.0123047.s004.xlsx-Table_S3_C5_BP_trt_5_-_trt_0-Unnamed_565
Caption: Romer Biological Process gene set analysis comparing 5 mg/kg morphine (trt5) to control (trt0).(XLSX)  Click here for additional data file

Genes (23): CRIPTO NRSN1 RBAK RBMY1A1 RHOB RNF14 RRH SFN SLC16A5 SLC2A4RG SLC35B2 SRGN STAT1 STK4 TAF1 TBX5 TGIF1 THRAP3 TTN TWIST2 USH2A VSX1 ZNF350
Column: pone.0123047.s004.xlsx-Table_S3_C5_BP_trt_5_-_trt_0-Unnamed_566
Caption: Romer Biological Process gene set analysis comparing 5 mg/kg morphine (trt5) to control (trt0).(XLSX)  Click here for additional data file

Genes (22): NRTN RBBP8 RHOT1 RNF4 RXFP3 SFTPD SLC16A6 SLC44A2 SMAD2 SRSF10 STK10 STUB1 TAOK3 TCEAL1 TERF2 THRA TIAL1 TXNDC5 UBB UTP3 WDR1 ZNF354A
Column: pone.0123047.s004.xlsx-Table_S3_C5_BP_trt_5_-_trt_0-Unnamed_567
Caption: Romer Biological Process gene set analysis comparing 5 mg/kg morphine (trt5) to control (trt0).(XLSX)  Click here for additional data file

Genes (23): CRIPTO ELOC NRXN1 RBFOX2 RBPJ RHOT2 RORB S1PR1 SHISA5 SLC16A7 SMAD2 SMAD3 SRSF12 STK11 SUPT4H1 TERF2IP THRAP3 TMF1 TXNL1 UBE2N UTRN WFS1 ZNF367
Column: pone.0123047.s004.xlsx-Table_S3_C5_BP_trt_5_-_trt_0-Unnamed_568
Caption: Romer Biological Process gene set analysis comparing 5 mg/kg morphine (trt5) to control (trt0).(XLSX)  Click here for additional data file

Genes (23): ELOA NRXN3 RBM14 RBPMS RIMS1 RPL6 S1PR2 SIRPG SLC16A8 SMAD3 SMAD4 SST STK16 SUPT5H TESK2 TGFB1 TIAL1 TNF UBB UBE2V1 VAMP5 XCL2 ZNF396
Column: pone.0123047.s004.xlsx-Table_S3_C5_BP_trt_5_-_trt_0-Unnamed_569
Caption: Romer Biological Process gene set analysis comparing 5 mg/kg morphine (trt5) to control (trt0).(XLSX)  Click here for additional data file

Genes (23): NTF3 RBPJ REST RPAIN RPS6KA4 S1PR3 SIVA1 SLC17A1 SMARCA1 SMC1A SSTR1 STK17A TAB2 TCF12 TGFB1 TGFB1I1 TMF1 TNFRSF1A UBE2V2 UBE4B VANGL2 YWHAG ZNF423
Column: pone.0123047.s004.xlsx-Table_S3_C5_BP_trt_5_-_trt_0-Unnamed_570
Caption: Romer Biological Process gene set analysis comparing 5 mg/kg morphine (trt5) to control (trt0).(XLSX)  Click here for additional data file

Genes (23): NTNG1 RELA RIPPLY1 RPGR RPS6KA5 S1PR4 SLA2 SLC17A2 SMARCA2 SOCS1 SSTR2 STK17B TAF8 TCF15 TGFB2 TGFBR1 TNF TNP1 UBN1 UNC13B VAX2 YWHAH ZNF45
Column: pone.0123047.s004.xlsx-Table_S3_C5_BP_trt_5_-_trt_0-Unnamed_571
Caption: Romer Biological Process gene set analysis comparing 5 mg/kg morphine (trt5) to control (trt0).(XLSX)  Click here for additional data file

Genes (23): NTNG2 REN RNASE2 RPH3AL RREB1 SAG SLAMF1 SLC17A3 SMARCA5 SOCS2 SSTR3 TAOK2 TCF19 TGFBI TGM3 TNFRSF1A TP53 UBP1 UNC5C VCX3A WHR1 ZNF354A ZNF593
Column: pone.0123047.s004.xlsx-Table_S3_C5_BP_trt_5_-_trt_0-Unnamed_572
Caption: Romer Biological Process gene set analysis comparing 5 mg/kg morphine (trt5) to control (trt0).(XLSX)  Click here for additional data file

Genes (22): NUMBL REST RNASE3 RPL11 RSF1 SCTR SLC17A4 SLC20A1 SMARCAL1 SOCS3 SSTR4 STK3 TAOK3 TCF25 TGIF1 TGM5 TNP1 TP63 UBTF UTP11 VEGFA ZNF74
Column: pone.0123047.s004.xlsx-Table_S3_C5_BP_trt_5_-_trt_0-Unnamed_573
Caption: Romer Biological Process gene set analysis comparing 5 mg/kg morphine (trt5) to control (trt0).(XLSX)  Click here for additional data file

Genes (22): ODAM RFX3 RNASE6 RPS19 RUNX1 SHC1 SLC17A5 SLC35B2 SMARCB1 SOCS6 SSTR5 STK36 TBC1D8 TCF3 THY1 TIMM50 TP53 TP73 UHRF1 VCP WAS ZNF76
Column: pone.0123047.s004.xlsx-Table_S3_C5_BP_trt_5_-_trt_0-Unnamed_574
Caption: Romer Biological Process gene set analysis comparing 5 mg/kg morphine (trt5) to control (trt0).(XLSX)  Click here for additional data file

Genes (22): DDI2 MYO18A RGMB RNASEH1 RUNX2 SHC3 SLC17A7 SLC44A2 SMARCC1 SOD1 STAB1 STK38 TBK1 TCF4 TENM1 TLK1 TP63 TRAK1 UIMC1 VDAC1 ZAP70 ZNHIT3
Column: pone.0123047.s004.xlsx-Table_S3_C5_BP_trt_5_-_trt_0-Unnamed_575
Caption: Romer Biological Process gene set analysis comparing 5 mg/kg morphine (trt5) to control (trt0).(XLSX)  Click here for additional data file

Genes (21): FASTKD4 OLFM1 RIPPLY1 RNASEH2A RTP1 RUVBL1 SIGIRR SLC18A1 SLC50A1 SMARCC2 SOS1 STAT3 STK38L TCF7 TIMELESS TLK2 TP73 TRAPPC2 UTF1 VEGFA ZBTB16
Column: pone.0123047.s004.xlsx-Table_S3_C5_BP_trt_5_-_trt_0-Unnamed_576
Caption: Romer Biological Process gene set analysis comparing 5 mg/kg morphine (trt5) to control (trt0).(XLSX)  Click here for additional data file

Genes (21): ONECUT2 RNASET2 RNF139 RTP2 RXRA SIK2 SLC18A2 SLIT2 SMARCD1 SPHK1 STIM2 STK4 TBX2 TCF7L2 TIMP1 TM4SF4 TRAK1 TRERF1 VDR VWC2 ZBTB7B
Column: pone.0123047.s004.xlsx-Table_S3_C5_BP_trt_5_-_trt_0-Unnamed_577
Caption: Romer Biological Process gene set analysis comparing 5 mg/kg morphine (trt5) to control (trt0).(XLSX)  Click here for additional data file

Genes (20): OPHN1 RNF14 RTP3 RYBP SIRPB1 SLC18A3 SMAD2 SMARCD2 SPRED1 STK11 STRADA TBX3 TCFL5 TIPIN TM4SF5 TRAPPC2 TRIM22 VEZF1 WRN ZIC1
Column: pone.0123047.s004.xlsx-Table_S3_C5_BP_trt_5_-_trt_0-Unnamed_578
Caption: Romer Biological Process gene set analysis comparing 5 mg/kg morphine (trt5) to control (trt0).(XLSX)  Click here for additional data file

Genes (20): OSTF1 RNF4 RTP4 S100A11 SLA2 SLC19A1 SMAD3 SMARCD3 SPRED2 STRADB SUDS3 TBX5 TEAD4 TLE1 TNK1 TRERF1 TRIM24 VHL XIAP ZIC2
Column: pone.0123047.s004.xlsx-Table_S3_C5_BP_trt_5_-_trt_0-Unnamed_579
Caption: Romer Biological Process gene set analysis comparing 5 mg/kg morphine (trt5) to control (trt0).(XLSX)  Click here for additional data file

Genes (21): OTX2 RNGTT RORB RYR1 SAMD4A SLC1A1 SMAD1 SMARCA1 SMARCE1 SQSTM1 STT3A SUMO1 TCF3 TFAM TM4SF4 TNK2 TRIM22 TRIM27 VPS4B YARS1 ZNF675
Column: pone.0123047.s004.xlsx-Table_S3_C5_BP_trt_5_-_trt_0-Unnamed_580
Caption: Romer Biological Process gene set analysis comparing 5 mg/kg morphine (trt5) to control (trt0).(XLSX)  Click here for additional data file

Genes (20): P2RX5 RNMT RPL6 RYR3 SAP18 SLC1A2 SMAD2 SMARCC1 SNAI2 SRC STT3B SUPT4H1 TCF4 TFAP2A TMSB4Y TNKS TRIM24 TRIM28 VPS72 YWHAG
Column: pone.0123047.s004.xlsx-Table_S3_C5_BP_trt_5_-_trt_0-Unnamed_581
Caption: Romer Biological Process gene set analysis comparing 5 mg/kg morphine (trt5) to control (trt0).(XLSX)  Click here for additional data file

Genes (20): PAFAH1B1 RNPS1 RPS6KA4 SCAMP1 SCAP SLC1A3 SMAD3 SMARCC2 SNAPC2 SRPK1 STUB1 SUPT5H TCIRG1 TFAP2B TMX1 TP53RK TRIM27 TRIM29 WRNIP1 YWHAH
Column: pone.0123047.s004.xlsx-Table_S3_C5_BP_trt_5_-_trt_0-Unnamed_582
Caption: Romer Biological Process gene set analysis comparing 5 mg/kg morphine (trt5) to control (trt0).(XLSX)  Click here for additional data file

Genes (20): CRIPTO PAFAH1B3 RORB RPS6KA5 SCAMP2 SCRT1 SLC1A4 SMAD4 SMARCD1 SNAPC3 SRPK2 SUMO1 TAOK3 TFAP2C TNF TPST1 TRIM28 TRIP11 WWP1 YWHAZ
Column: pone.0123047.s004.xlsx-Table_S3_C5_BP_trt_5_-_trt_0-Unnamed_583
Caption: Romer Biological Process gene set analysis comparing 5 mg/kg morphine (trt5) to control (trt0).(XLSX)  Click here for additional data file

Genes (20): MAP3K20 PAPSS1 RP9 RREB1 SCAMP3 SEPSECS SLC1A5 SMAD5 SMARCD3 SNAPC4 SSTR1 TAF1 TARBP2 TFAP2B TFAP4 TNFAIP3 TPST2 TRIM29 TRIP13 XRCC6
Column: pone.0123047.s004.xlsx-Table_S3_C5_BP_trt_5_-_trt_0-Unnamed_584
Caption: Romer Biological Process gene set analysis comparing 5 mg/kg morphine (trt5) to control (trt0).(XLSX)  Click here for additional data file

Genes (20): PAPSS2 RPL6 RSF1 SCARB1 SET SLC1A6 SMAD7 SMNDC1 SNAPC5 SSTR2 TAOK3 TAX1BP1 TFCP2 TFG TNFAIP8 TPTE TRIP11 TRIP4 YAF2 ZNF346
Column: pone.0123047.s004.xlsx-Table_S3_C5_BP_trt_5_-_trt_0-Unnamed_585
Caption: Romer Biological Process gene set analysis comparing 5 mg/kg morphine (trt5) to control (trt0).(XLSX)  Click here for additional data file

Genes (20): CRIPTO PARD3 RO60 RPS14 RUNX1 SCARF1 SFTPD SLC1A7 SMURF1 SNF8 SOCS5 SSTR3 TAX1BP3 TFDP1 TGFA TNFRSF10D TRAF6 TRIP13 YWHAH ZNF443
Column: pone.0123047.s004.xlsx-Table_S3_C5_BP_trt_5_-_trt_0-Unnamed_586
Caption: Romer Biological Process gene set analysis comparing 5 mg/kg morphine (trt5) to control (trt0).(XLSX)  Click here for additional data file

Genes (18): FYRD1 PARD6B RPS6KA4 RUNX2 SCG2 SHH SLC20A1 SNW1 SNX6 SOD1 SSTR4 TESK2 TGFB1 TNFRSF18 TRAF7 TRIP4 TRPS1 YY1
Column: pone.0123047.s004.xlsx-Table_S3_C5_BP_trt_5_-_trt_0-Unnamed_587
Caption: Romer Biological Process gene set analysis comparing 5 mg/kg morphine (trt5) to control (trt0).(XLSX)  Click here for additional data file

Genes (19): FASTKD4 PRKN RO60 RPS6KA5 RUVBL1 SCG5 SIGIRR SLC20A2 SNX6 SOCS1 SORBS3 SSTR5 TGFB1 TGFB2 TGFBR1 TNFRSF6B TRAK1 TSC22D1 ZBTB16
Column: pone.0123047.s004.xlsx-Table_S3_C5_BP_trt_5_-_trt_0-Unnamed_588
Caption: Romer Biological Process gene set analysis comparing 5 mg/kg morphine (trt5) to control (trt0).(XLSX)  Click here for additional data file

Genes (18): PAX1 RREB1 RXRA SCIN SIN3A SLC22A1 SOCS5 SOD2 SP1 STAMBP TBX2 TGFBR1 TGFBRAP1 TNFRSF8 TRIB1 TRPS1 TSC22D3 ZBTB32
Column: pone.0123047.s004.xlsx-Table_S3_C5_BP_trt_5_-_trt_0-Unnamed_589
Caption: Romer Biological Process gene set analysis comparing 5 mg/kg morphine (trt5) to control (trt0).(XLSX)  Click here for additional data file

Genes (19): PAX2 RRN3 RYBP SCN10A SIRT1 SLC22A12 SORBS1 SOX12 SPACA3 STAT1 TBX3 TGFBR2 TGIF1 TGM3 TNFRSF9 TRIB2 TSC22D1 TTF2 ZBTB38
Column: pone.0123047.s004.xlsx-Table_S3_C5_BP_trt_5_-_trt_0-Unnamed_590
Caption: Romer Biological Process gene set analysis comparing 5 mg/kg morphine (trt5) to control (trt0).(XLSX)  Click here for additional data file

Genes (19): PAX3 RRP9 S100A11 SCN11A SIRT2 SLC22A13 SOST SOX18 SPDYA STAT2 TBX5 TGM2 TGM5 THRAP3 TNFSF15 TRIM23 TSC22D3 TWIST1 ZEB1
Column: pone.0123047.s004.xlsx-Table_S3_C5_BP_trt_5_-_trt_0-Unnamed_591
Caption: Romer Biological Process gene set analysis comparing 5 mg/kg morphine (trt5) to control (trt0).(XLSX)  Click here for additional data file

Genes (18): PAX4 RSF1 SAMD4A SCN1B SIRT4 SLC22A14 SOX21 SPHK1 STAT3 TCEAL1 THG1L THRAP3 TIAL1 TNFSF18 TSC1 TTF2 TWIST2 ZFHX3
Column: pone.0123047.s004.xlsx-Table_S3_C5_BP_trt_5_-_trt_0-Unnamed_592
Caption: Romer Biological Process gene set analysis comparing 5 mg/kg morphine (trt5) to control (trt0).(XLSX)  Click here for additional data file

Genes (19): PAX5 RUNX1 SAP18 SCN2A SIRT5 SLC22A16 SOX30 SPI1 SRC STAT4 TCF25 THY1 TIMELESS TIMM50 TNP1 TSG101 TWIST1 UBE2V1 ZBTB14
Column: pone.0123047.s004.xlsx-Table_S3_C5_BP_trt_5_-_trt_0-Unnamed_593
Caption: Romer Biological Process gene set analysis comparing 5 mg/kg morphine (trt5) to control (trt0).(XLSX)  Click here for additional data file

Genes (19): CRIPTO PAX6 RUNX3 SCAP SCN2B SLA2 SLC22A2 SOX5 SPN SST STAT5A TIA1 TLE1 TLK1 TOB1 TSPAN7 TWIST2 UBN1 ZFPM2
Column: pone.0123047.s004.xlsx-Table_S3_C5_BP_trt_5_-_trt_0-Unnamed_594
Caption: Romer Biological Process gene set analysis comparing 5 mg/kg morphine (trt5) to control (trt0).(XLSX)  Click here for additional data file

Genes (19): PBX1 RUVBL1 SCN4A SCRT1 SLC22A3 SLC2A4RG SP1 SQSTM1 SSTR1 STAT5B TERF2 TIAL1 TLK2 TLR1 TOB2 TSPAN8 UBE2V1 UBP1 ZHX1
Column: pone.0123047.s004.xlsx-Table_S3_C5_BP_trt_5_-_trt_0-Unnamed_595
Caption: Romer Biological Process gene set analysis comparing 5 mg/kg morphine (trt5) to control (trt0).(XLSX)  Click here for additional data file

Genes (18): PBX3 RXRA SCN4B SEPSECS SLC22A4 SMAD2 SP100 SSR1 SSTR2 STK17A TERF2IP TICAM1 TLR3 TM4SF4 TONSL UBN1 UBTF ZHX2
Column: pone.0123047.s004.xlsx-Table_S3_C5_BP_trt_5_-_trt_0-Unnamed_596
Caption: Romer Biological Process gene set analysis comparing 5 mg/kg morphine (trt5) to control (trt0).(XLSX)  Click here for additional data file

Genes (19): PBX4 RYBP SCN5A SET SLC22A5 SMAD3 SP2 SST SSTR3 STK17B TGFB1 TICAM2 TLR4 TM4SF5 TP53 TSSK2 UBP1 UHRF1 ZHX3
Column: pone.0123047.s004.xlsx-Table_S3_C5_BP_trt_5_-_trt_0-Unnamed_597
Caption: Romer Biological Process gene set analysis comparing 5 mg/kg morphine (trt5) to control (trt0).(XLSX)  Click here for additional data file

Genes (19): PCDH1 SAP18 SCN7A SFTPD SLC22A6 SMAD4 SP3 SSTR3 SSTR4 STK3 TGFB1I1 TIMP1 TLR6 TNK1 TP53BP2 TSSK3 UBTF USF1 ZMIZ2
Column: pone.0123047.s004.xlsx-Table_S3_C5_BP_trt_5_-_trt_0-Unnamed_598
Caption: Romer Biological Process gene set analysis comparing 5 mg/kg morphine (trt5) to control (trt0).(XLSX)  Click here for additional data file

Genes (18): PCDH18 SCN9A SHH SLC22A7 SMARCA1 SP4 SSTR5 STAMBP STK38 TGFB2 TIPIN TLR7 TNK2 TP53I11 TSSK4 UHRF1 UTF1 ZMYND11
Column: pone.0123047.s004.xlsx-Table_S3_C5_BP_trt_5_-_trt_0-Unnamed_599
Caption: Romer Biological Process gene set analysis comparing 5 mg/kg morphine (trt5) to control (trt0).(XLSX)  Click here for additional data file

Genes (19): PCDHA1 SARS2 SCNN1A SIGIRR SLC22A8 SMARCA2 SPI1 STC1 STIM1 STK38L TGFBI TLR1 TLR8 TNKS TP63 TSSK6 USF1 VEZF1 ZNF136
Column: pone.0123047.s004.xlsx-Table_S3_C5_BP_trt_5_-_trt_0-Unnamed_600
Caption: Romer Biological Process gene set analysis comparing 5 mg/kg morphine (trt5) to control (trt0).(XLSX)  Click here for additional data file

Genes (19): PCDHA10 SCAF11 SCNN1B SIN3A SLC23A1 SMARCA5 SPIB STC2 STK17A STK4 TGIF1 TLR2 TLR9 TP53RK TPT1 TTN UTF1 VHL ZNF143
Column: pone.0123047.s004.xlsx-Table_S3_C5_BP_trt_5_-_trt_0-Unnamed_601
Caption: Romer Biological Process gene set analysis comparing 5 mg/kg morphine (trt5) to control (trt0).(XLSX)  Click here for additional data file

Genes (19): PCDHA11 SCAP SCNN1D SIRT1 SLC23A2 SMARCAD1 SQSTM1 STK17B STMN1 STUB1 THY1 TLR3 TMF1 TPST1 TRAT1 TUSC3 VEZF1 VPS4B ZNF146
Column: pone.0123047.s004.xlsx-Table_S3_C5_BP_trt_5_-_trt_0-Unnamed_602
Caption: Romer Biological Process gene set analysis comparing 5 mg/kg morphine (trt5) to control (trt0).(XLSX)  Click here for additional data file

Genes (19): MYO18A PCDHA2 SCNN1G SCRT1 SIRT2 SLC25A1 SMARCAL1 SRCAP STK3 STYXL1 TAAR1 TLR4 TNF TPST2 TRIAP1 TWF1 VHL VPS72 ZNF148
Column: pone.0123047.s004.xlsx-Table_S3_C5_BP_trt_5_-_trt_0-Unnamed_603
Caption: Romer Biological Process gene set analysis comparing 5 mg/kg morphine (trt5) to control (trt0).(XLSX)  Click here for additional data file

Genes (19): PCDHA3 SCRN1 SETX SIRT4 SLC25A10 SMARCB1 SREBF1 STK4 TAAR6 TAB1 TIMELESS TLR6 TNFRSF1A TPTE TRIM27 TXK VPS4B XRCC6 ZNF157
Column: pone.0123047.s004.xlsx-Table_S3_C5_BP_trt_5_-_trt_0-Unnamed_604
Caption: Romer Biological Process gene set analysis comparing 5 mg/kg morphine (trt5) to control (trt0).(XLSX)  Click here for additional data file

Genes (19): PCDHA4 SCTR SF1 SIRT5 SLC25A11 SMARCC1 SREBF2 STUB1 TAAR8 TAB2 TIMP1 TLR7 TNFRSF8 TRAF6 TSC1 TYK2 VPS72 YBX1 ZNF174
Column: pone.0123047.s004.xlsx-Table_S3_C5_BP_trt_5_-_trt_0-Unnamed_605
Caption: Romer Biological Process gene set analysis comparing 5 mg/kg morphine (trt5) to control (trt0).(XLSX)  Click here for additional data file

Genes (19): PCDHA5 SEC22A SF3A1 SLA2 SLC25A12 SMARCC2 STAT1 SUPT4H1 TAAR9 TACR1 TIPIN TLR8 TNP1 TRAF7 TSPYL2 UBA3 XRCC6 YBX2 ZNF177
Column: pone.0123047.s004.xlsx-Table_S3_C5_BP_trt_5_-_trt_0-Unnamed_606
Caption: Romer Biological Process gene set analysis comparing 5 mg/kg morphine (trt5) to control (trt0).(XLSX)  Click here for additional data file

Genes (19): PCDHA6 SEC22B SF3A2 SLC25A13 SLC2A4RG SMARCD1 STAT2 SUPT5H TAC3 TAOK2 TLE1 TLR9 TP53 TRAK1 TWIST1 UBA52 YBX1 YY1 ZNF189
Column: pone.0123047.s004.xlsx-Table_S3_C5_BP_trt_5_-_trt_0-Unnamed_607
Caption: Romer Biological Process gene set analysis comparing 5 mg/kg morphine (trt5) to control (trt0).(XLSX)  Click here for additional data file

Genes (19): PCDHA7 SEC22C SF3A3 SLC25A14 SMAD2 SMARCD2 STAT3 TAB2 TACR1 TAOK3 TM4SF4 TMED4 TP63 TRIB1 TWIST2 UBB YBX2 ZBTB16 ZNF202
Column: pone.0123047.s004.xlsx-Table_S3_C5_BP_trt_5_-_trt_0-Unnamed_608
Caption: Romer Biological Process gene set analysis comparing 5 mg/kg morphine (trt5) to control (trt0).(XLSX)  Click here for additional data file

Genes (19): PCDHA8 SEC23A SF3B2 SLC25A15 SMAD3 SMARCD3 STK36 TACR2 TAF8 TAX1BP3 TMEM101 TMPRSS6 TP73 TRIB2 TXNDC5 UBE2C YY1 ZBTB18 ZBTB32
Column: pone.0123047.s004.xlsx-Table_S3_C5_BP_trt_5_-_trt_0-Unnamed_609
Caption: Romer Biological Process gene set analysis comparing 5 mg/kg morphine (trt5) to control (trt0).(XLSX)  Click here for additional data file

Genes (19): PCDHAC1 SEC23B SF3B3 SLC25A17 SMAD4 SMARCE1 SUB1 TACR3 TAOK2 TBK1 TMEM9B TMSB4Y TRAK1 TRIM23 UBE2D1 UBP1 ZBTB16 ZBTB38 ZNF24
Column: pone.0123047.s004.xlsx-Table_S3_C5_BP_trt_5_-_trt_0-Unnamed_610
Caption: Romer Biological Process gene set analysis comparing 5 mg/kg morphine (trt5) to control (trt0).(XLSX)  Click here for additional data file

Genes (19): PCDHAC2 SEC23IP SF3B4 SLC25A22 SMARCA1 SMG5 SUDS3 TACSTD2 TAOK3 TBL3 TMX1 TNFRSF10B TRAPPC2 TSC1 UBE2E1 UHMK1 ZBTB32 ZEB1 ZNF254
Column: pone.0123047.s004.xlsx-Table_S3_C5_BP_trt_5_-_trt_0-Unnamed_611
Caption: Romer Biological Process gene set analysis comparing 5 mg/kg morphine (trt5) to control (trt0).(XLSX)  Click here for additional data file

Genes (19): CRIPTO PCDHB10 SEC24B SFPQ SLC25A3 SMARCA2 SMG6 SUFU TARBP2 TAS2R1 TNF TNFRSF11A TRERF1 TSG101 UBE2E2 UIMC1 ZBTB38 ZFHX3 ZNF263
Column: pone.0123047.s004.xlsx-Table_S3_C5_BP_trt_5_-_trt_0-Unnamed_612
Caption: Romer Biological Process gene set analysis comparing 5 mg/kg morphine (trt5) to control (trt0).(XLSX)  Click here for additional data file

Genes (19): PCDHB11 SEC62 SFSWAP SLC25A4 SMARCA5 SMG7 SUMO1 TAX1BP3 TBC1D8 TFG TNFAIP3 TNFRSF1A TRIM22 TSPAN7 UBE2N UMOD ZBTB14 ZEB1 ZNF274
Column: pone.0123047.s004.xlsx-Table_S3_C5_BP_trt_5_-_trt_0-Unnamed_613
Caption: Romer Biological Process gene set analysis comparing 5 mg/kg morphine (trt5) to control (trt0).(XLSX)  Click here for additional data file

Genes (19): PCDHB12 SEC63 SHOX SLC25A5 SMARCAD1 SNAI2 SUPT16H TBK1 TBL3 TGFA TNFAIP8 TNFRSF25 TRIM27 TSPAN8 UBE2V1 USH2A ZFHX3 ZFPM2 ZNF281
Column: pone.0123047.s004.xlsx-Table_S3_C5_BP_trt_5_-_trt_0-Unnamed_614
Caption: Romer Biological Process gene set analysis comparing 5 mg/kg morphine (trt5) to control (trt0).(XLSX)  Click here for additional data file

Genes (18): FASTKD4 PCDHB13 SELENOS SIN3A SLC26A2 SMARCAL1 SNF8 SUPT3H TBXA2R THRAP3 TNFRSF10D TNFRSF8 TRIM28 UBE2V2 UTP20 ZBTB14 ZHX1 ZNF282
Column: pone.0123047.s004.xlsx-Table_S3_C5_BP_trt_5_-_trt_0-Unnamed_615
Caption: Romer Biological Process gene set analysis comparing 5 mg/kg morphine (trt5) to control (trt0).(XLSX)  Click here for additional data file

Genes (18): CRIPTO MYO18A PCDHB14 SIRT1 SLC26A3 SMARCB1 SNW1 SUPT4H1 TBX2 TNFRSF18 TNFRSF9 TRNAU1AP TSSK2 UBE3C VCL ZFPM2 ZHX2 ZNF345
Column: pone.0123047.s004.xlsx-Table_S3_C5_BP_trt_5_-_trt_0-Unnamed_616
Caption: Romer Biological Process gene set analysis comparing 5 mg/kg morphine (trt5) to control (trt0).(XLSX)  Click here for additional data file

Genes (19): PCDHB15 SERGEF SIRT4 SLC26A4 SMARCC1 SNX6 SUPT5H TBX3 TDP2 TICAM1 TNFRSF6B TNFSF10 TSC1 TSSK3 UBE4B VDR ZHX1 ZHX3 ZNF35
Column: pone.0123047.s004.xlsx-Table_S3_C5_BP_trt_5_-_trt_0-Unnamed_617
Caption: Romer Biological Process gene set analysis comparing 5 mg/kg morphine (trt5) to control (trt0).(XLSX)  Click here for additional data file

Genes (19): PCDHB16 SERINC1 SIRT5 SLC27A4 SMARCC2 SOCS1 TADA2A TBX5 TEK TICAM2 TNFRSF8 TNFSF12 TSC22D3 TSSK4 UBL4A VEGFA ZHX2 ZMIZ2 ZNF350
Column: pone.0123047.s004.xlsx-Table_S3_C5_BP_trt_5_-_trt_0-Unnamed_618
Caption: Romer Biological Process gene set analysis comparing 5 mg/kg morphine (trt5) to control (trt0).(XLSX)  Click here for additional data file

Genes (18): SFTPD SKIL SLC28A1 SMARCD1 SOD1 TADA3 TCF3 TGFA TLK1 TNFRSF9 TNFSF13 TSSK4 TSSK6 UBQLN3 VHL ZHX3 ZMYND11 ZNF354A
Column: pone.0123047.s004.xlsx-Table_S3_C5_BP_trt_5_-_trt_0-Unnamed_619
Caption: Romer Biological Process gene set analysis comparing 5 mg/kg morphine (trt5) to control (trt0).(XLSX)  Click here for additional data file

Genes (19): PCDHB2 SGK1 SLA2 SLC28A2 SMARCD2 SOD2 TAF1A TCF4 TGFB1 TLK2 TNFSF13B TNFSF15 TTN TWIST1 UCHL1 VPS72 ZMIZ2 ZNF136 ZNF367
Column: pone.0123047.s004.xlsx-Table_S3_C5_BP_trt_5_-_trt_0-Unnamed_620
Caption: Romer Biological Process gene set analysis comparing 5 mg/kg morphine (trt5) to control (trt0).(XLSX)  Click here for additional data file

Genes (19): PCDHB3 SH3BP4 SLBP SLC29A1 SMARCD3 SOX12 TAF1C TCIRG1 TGFBR1 TLR6 TNFSF14 TNFSF18 TUSC3 TWIST2 UHMK1 VWC2 ZMYND11 ZNF143 ZNF396
Column: pone.0123047.s004.xlsx-Table_S3_C5_BP_trt_5_-_trt_0-Unnamed_621
Caption: Romer Biological Process gene set analysis comparing 5 mg/kg morphine (trt5) to control (trt0).(XLSX)  Click here for additional data file

Genes (19): CRIPTO PCDHB4 SHROOM2 SLC29A2 SLC2A4RG SMARCE1 SOX18 TAF1L TGFBR3 TMED4 TNFSF4 TNIP1 TWF1 UBB UHRF2 WARS1 ZNF136 ZNF146 ZNF423
Column: pone.0123047.s004.xlsx-Table_S3_C5_BP_trt_5_-_trt_0-Unnamed_622
Caption: Romer Biological Process gene set analysis comparing 5 mg/kg morphine (trt5) to control (trt0).(XLSX)  Click here for additional data file

Genes (19): PCDHB5 SLC11A2 SLC2A1 SLU7 SMG5 SOX21 TAF2 TFAP2B TGFBRAP1 TMEM101 TNFSF8 TNNI3 TXK UBE2N ULK1 WWP1 ZNF143 ZNF148 ZNF45
Column: pone.0123047.s004.xlsx-Table_S3_C5_BP_trt_5_-_trt_0-Unnamed_623
Caption: Romer Biological Process gene set analysis comparing 5 mg/kg morphine (trt5) to control (trt0).(XLSX)  Click here for additional data file

Genes (19): PCDHB6 SLC13A4 SLC2A2 SMAD2 SMG6 SOX30 TAF5 TFG THY1 TMEM9B TNK2 TNP1 TYK2 UBE2V1 USP25 XIAP ZNF146 ZNF157 ZNF593
Column: pone.0123047.s004.xlsx-Table_S3_C5_BP_trt_5_-_trt_0-Unnamed_624
Caption: Romer Biological Process gene set analysis comparing 5 mg/kg morphine (trt5) to control (trt0).(XLSX)  Click here for additional data file

Genes (19): PCDHB9 SLC14A1 SLC2A3 SMAD3 SMG7 SP1 TAF5L TGFA TNFAIP3 TNFRSF10B TOB1 TOP2A UBA3 UBN1 USP33 YAF2 ZNF148 ZNF174 ZNF74
Column: pone.0123047.s004.xlsx-Table_S3_C5_BP_trt_5_-_trt_0-Unnamed_625
Caption: Romer Biological Process gene set analysis comparing 5 mg/kg morphine (trt5) to control (trt0).(XLSX)  Click here for additional data file

Genes (19): PCP4 SLC14A2 SLC2A4 SMAD4 SNAI2 SP100 TAF6L TGFB1 TNFRSF10B TNFRSF13B TOB2 TP53 UBA52 UBP1 USP7 YRDC ZNF157 ZNF177 ZNF76
Column: pone.0123047.s004.xlsx-Table_S3_C5_BP_trt_5_-_trt_0-Unnamed_626
Caption: Romer Biological Process gene set analysis comparing 5 mg/kg morphine (trt5) to control (trt0).(XLSX)  Click here for additional data file

Genes (19): PCSK9 SLC16A1 SLC2A5 SMARCA1 SNF8 SP2 TAF8 TGFB2 TNFRSF14 TNFRSF1A TONSL TP53BP2 UBB UBTF UST YWHAH ZNF174 ZNF189 ZNHIT3
Column: pone.0123047.s004.xlsx-Table_S3_C5_BP_trt_5_-_trt_0-Unnamed_627
Caption: Romer Biological Process gene set analysis comparing 5 mg/kg morphine (trt5) to control (trt0).(XLSX)  Click here for additional data file

Genes (18): PDGFC SLC16A10 SLC2A8 SMARCA2 SNW1 SP3 TAF9 TGFBR1 TNFRSF1A TNFSF10 TP53 TP63 UBE2C UHRF1 VCPIP1 YWHAZ ZNF177 ZNF202
Column: pone.0123047.s004.xlsx-Table_S3_C5_BP_trt_5_-_trt_0-Unnamed_628
Caption: Romer Biological Process gene set analysis comparing 5 mg/kg morphine (trt5) to control (trt0).(XLSX)  Click here for additional data file

Genes (18): MAP3K20 PDPN SLC16A2 SLC30A5 SMARCA5 SNX6 SP4 TARBP1 TGFBR2 TNFRSF25 TNFSF14 TP53BP2 TP73 UBE2D1 UIMC1 VHL ZBTB18 ZNF189
Column: pone.0123047.s004.xlsx-Table_S3_C5_BP_trt_5_-_trt_0-Unnamed_629
Caption: Romer Biological Process gene set analysis comparing 5 mg/kg morphine (trt5) to control (trt0).(XLSX)  Click here for additional data file

Genes (18): PDX1 SLC16A3 SLC31A1 SMARCAL1 SOCS1 SPI1 TARBP2 TGM2 TNFSF15 TP53I11 TP63 TPD52L1 UBE2E1 UPF1 VRK1 ZBTB16 ZNF202 ZNF254
Column: pone.0123047.s004.xlsx-Table_S3_C5_BP_trt_5_-_trt_0-Unnamed_630
Caption: Romer Biological Process gene set analysis comparing 5 mg/kg morphine (trt5) to control (trt0).(XLSX)  Click here for additional data file

Genes (18): PF4 SLC16A4 SLC31A2 SMARCB1 SOD1 SPIB TARDBP THRAP3 TNIK TP63 TPP1 TRAF6 UBE2E2 UTF1 VRK2 ZBTB17 ZBTB18 ZNF263
Column: pone.0123047.s004.xlsx-Table_S3_C5_BP_trt_5_-_trt_0-Unnamed_631
Caption: Romer Biological Process gene set analysis comparing 5 mg/kg morphine (trt5) to control (trt0).(XLSX)  Click here for additional data file

Genes (18): NSD3 PHGDH SLC16A5 SLC33A1 SMARCC1 SOD2 SPN TBP THY1 TNK2 TPPP TPT1 TRAT1 UBE2N VDR ZBTB32 ZNF254 ZNF274
Column: pone.0123047.s004.xlsx-Table_S3_C5_BP_trt_5_-_trt_0-Unnamed_632
Caption: Romer Biological Process gene set analysis comparing 5 mg/kg morphine (trt5) to control (trt0).(XLSX)  Click here for additional data file

Genes (18): PHOX2B SLC16A6 SLC34A1 SMARCC2 SOX12 SQSTM1 TBX10 TIA1 TOP2A TRADD TRAT1 TRHR UBE2V1 VEZF1 WNK1 ZEB1 ZNF263 ZNF281
Column: pone.0123047.s004.xlsx-Table_S3_C5_BP_trt_5_-_trt_0-Unnamed_633
Caption: Romer Biological Process gene set analysis comparing 5 mg/kg morphine (trt5) to control (trt0).(XLSX)  Click here for additional data file

Genes (18): PHYH SLC16A7 SLC34A2 SMARCD1 SOX18 SRCAP TBX19 TIAL1 TP53 TRAF3 TRIAP1 TRIO UBE2V2 VHL WNK2 ZBTB14 ZNF274 ZNF282
Column: pone.0123047.s004.xlsx-Table_S3_C5_BP_trt_5_-_trt_0-Unnamed_634
Caption: Romer Biological Process gene set analysis comparing 5 mg/kg morphine (trt5) to control (trt0).(XLSX)  Click here for additional data file

Genes (18): PICK1 SLC16A8 SLC34A3 SMARCD2 SOX21 SREBF1 TBX2 TICAM1 TP73 TRAF3IP2 TRIM27 TRPV1 UBE3C VPS4B WNK3 ZHX1 ZNF281 ZNF345
Column: pone.0123047.s004.xlsx-Table_S3_C5_BP_trt_5_-_trt_0-Unnamed_635
Caption: Romer Biological Process gene set analysis comparing 5 mg/kg morphine (trt5) to control (trt0).(XLSX)  Click here for additional data file

Genes (18): PITPNM1 SLC17A1 SLC35A1 SMARCD3 SOX30 SREBF2 TBX21 TICAM2 TPD52L1 TRAF5 TRPV4 TSC1 UBE4B VPS72 WNK4 ZHX2 ZNF282 ZNF35
Column: pone.0123047.s004.xlsx-Table_S3_C5_BP_trt_5_-_trt_0-Unnamed_636
Caption: Romer Biological Process gene set analysis comparing 5 mg/kg morphine (trt5) to control (trt0).(XLSX)  Click here for additional data file

Genes (17): PITX2 SLC17A2 SLC35A2 SMARCE1 SP1 SRPK1 TBX22 TIMP1 TRADD TRAF6 TSHB TSPYL2 UBL4A WWP1 ZHX3 ZNF345 ZNF350
Column: pone.0123047.s004.xlsx-Table_S3_C5_BP_trt_5_-_trt_0-Unnamed_637
Caption: Romer Biological Process gene set analysis comparing 5 mg/kg morphine (trt5) to control (trt0).(XLSX)  Click here for additional data file

Genes (18): PITX3 SLC17A3 SLC35A3 SMG1 SP100 SRSF10 TBX3 TIPIN TRAF2 TRAF7 TSHR TWIST1 UBQLN3 WWP2 XRCC6 ZMYND11 ZNF35 ZNF354A
Column: pone.0123047.s004.xlsx-Table_S3_C5_BP_trt_5_-_trt_0-Unnamed_638
Caption: Romer Biological Process gene set analysis comparing 5 mg/kg morphine (trt5) to control (trt0).(XLSX)  Click here for additional data file

Paper: PMC4386824 (part 34 of 41)
